Paper: PMC5987251
Gene lists read by software from the paper's tables and supplementary files (Rummagene). Names were converted to human gene symbols, whatever the organism studied; row order is not kept.

Column: v1.xml-Table_4-PearsonCorrel
Genes (6): ANG CDH5 MMP3 MMP7 TIMP1 VEGFA
